Paper: PMC7063001
Source: Rummagene, which extracts columns of genes from supplementary tables. Genes are given as human symbols even where the study used another organism, and not in the table's order.

Column: APJCP-20-3305.nxml--Gene
Caption: restriction endonuclease, (New England Biolabs, Ipswich, Massachusetts, United States) used for digestion are described (**Table 1**)  Primers and Restriction Enzyme Used for Genotyping 6 Genesp53MDM2HER2ER1p21FGFR2
Genes (5): ERBB2 MIER1 FGFR2 TCEAL1 MDM2
